Paper: PMC10837774
Gene lists read by software from the paper's tables and supplementary files (Rummagene). Names were converted to human gene symbols, whatever the organism studied; row order is not kept.

Column: main.nxml-Table_3-Gene
Genes (8): ATM BARD1 CHEK2 NBN PALB2 RAD50 RAD51C RAD51D
